Paper: PMC6093925
Gene lists read by software from the paper's tables and supplementary files (Rummagene). Names were converted to human gene symbols, whatever the organism studied; row order is not kept.

Column: 41598_2018_30713_MOESM8_ESM.xlsx-Down_B2T0_B2T4b-Gene_Symbol
Caption: +3% BSA, 4 h, 37 °C, log2FC < −2, P ≤ 0.05, Supplementary Data **S7**  Supplementary Dataset 7
Genes (141): RPL4, PSMC1, DKC1, UMPS, SETD2, MBD5, RPL27, TPT1, RACK1, USP39, CLP1, RPL31, AQP2, PRPF3, CNOT4, DPH3, RER1, HDAC1, DDX1, EIF3D, MCM5, HSPA1A, CLK3, H2BC21, ATG3, RPS27, EIF3A, SHPRH, RPL36, PLVAP, POLR2E, PSMC5, SMARCA1, COASY, CTU2, RIOK2, EMG1, ADA, CTDSP1, DDX19B, SEC24A, ADSS2, STK3, GK, ABCB6, TIMM22, UTP15, SLC31A2, DDX52, TIMM9, GTPBP4, ADA2, KRI1, PLRG1, RPL21, SLC17A1, RPL37, DDX51, GBP2, RPL35, CARM1, WDR82, RPS26, MAPK1, UFD1, MAK16, POLR2K, DDX39B, MUS81, SEC63, POLR2L, COQ4, RPS19, CCT4, RPS21, BUD31, SCD, RPS11, TKT, BRF1, GFPT1, BCKDHA, HAS1, WDR3, PTGES3, NR2E3, DDX41, HSPD1, SEC61B, UBA2, LSG1, SNRPD2, SRSF12, RPS24, RPL41, ALG14, NOP58, EIF3E, HMGB1, PWP1, DPH1, CCT7, TMEM171, TBL3, EMC3, U2AF2, PLP2, SEC61A1, ROMO1, RPL23, UCHL3, RPL32, RPL38, POLQ, SRSF4, PPIL2, RPS9, NEDD8, OSGEP, NIP7, RAN, RPS2, RPS15, PABPC1, POLR1C, IMP4, PGM1, AGXT, RPS3A, ATPAF2, TSR3, GAPDH, RBM22, DHX15, PARK7, RPL34, ATP23, RPL3, EIF3K, TP53RK, RRP8

Column: 41598_2018_30713_MOESM7_ESM.xlsx-Down_T0_T4-Gene_Symbol
Caption: phase (4 h vs. 0 h, log2FC < −2, P ≤ 0.05, Supplementary Data **S6**)  Supplementary Dataset 6
Genes (93): SNRPD2, RRP8, CYP24A1, PWP1, CLK3, KRI1, RPS21, HSPA1A, CTU2, UCHL3, TMEM171, RPL23, RPS9, NOP58, EIF3A, WDR82, DDX1, PNO1, ADA, ATG3, OSGEP, RAD51, RPL41, MAK16, RPL32, RPL27, USP39, ADA2, POLR2E, PARK7, GBP2, DKC1, RPL21, SEC61A1, CARM1, RPL3, SLC17A1, DHX15, TMA7, RPS24, UBA2, RER1, RPL37, RPS3A, ABCB6, ADSS2, RPS2, PPIL2, SMARCA1, PSMC5, ATPAF2, EMG1, IMP4, RAN, COQ4, RPL34, RPS15, UTP15, DPH6, GAPDH, RACK1, PLVAP, RPL4, ERCC1, TP53RK, H2BC21, TKT, RPS26, CLP1, DPH1, RPS27, PSMC1, HMGB1, EIF3K, DDX51, SF3B5, AQP2, ROMO1, RPL38, PALM, SRSF4, POLR2L, RPS11, RPL31, BUD31, DDX39B, TEP1, BRF1, POLR2K, PABPC1, RPS19, SCD, COASY

Column: 41598_2018_30713_MOESM4_ESM.xlsx-Early_liver_stage-Gene_Symbol
Caption: genes, 74 are unknown with the remaining 123 having annotated sporozoite-associated roles (Supplementary Data **S3**)  Supplementary Dataset 3
Genes (42): PWP1, SCD, POLR2K, RPS9, RPL3, HSPA1A, SEC61A1, TMEM171, RER1, GAPDH, NOP58, MAK16, RPS26, H2BC21, PARK7, PSMC1, RPL27, PPIL2, GBP2, DHX15, RPL39, HMGB1, CTU2, DPH1, PLVAP, RAN, RPL21, RPS11, RPL41, DDX51, DDX1, RPL38, RPS21, RPS3A, RPS24, SRSF4, RACK1, IMP4, RPL31, CLK3, RPL4, RPS15

Column: 41598_2018_30713_MOESM5_ESM.xlsx-Down_T4a_T4b-Gene_Symbol
Caption: °C vs RT °C, log2FC < −1, P (p value) ≤ 0.05) (Supplementary Data **S4**)  Supplementary Dataset 4
Genes (93): CCT7, SEC63, CTU2, RPS9, RPL36, RPS11, DHX9, PPIL2, COQ4, RRP8, RPS3A, H2BC21, PLRG1, ALG14, DHX15, PLP2, RPL38, BCKDHA, TBL3, PRPF3, SRSF4, RPS27, SRSF12, DDX51, CARM1, UFD1, RPL31, CCT4, STK3, TPT1, RAN, PABPC1, RACK1, ATPAF2, GLUD1, RPL4, GFPT1, EIF3A, RPS15, DDX41, HSPA1A, EIF4G1, RPL3, COASY, PWP1, USP39, RPS10, RPL41, DPYSL3, KDELR1, TMEM171, DPYSL4, AQP2, HMGB1, SCD, DPH3, DPH1, PSMC1, PARK7, DKC1, CELF2, RPS19, SYN2, RPL32, EIF3E, PLVAP, DPYSL2, RER1, SEC61B, CRMP1, RPS24, EIF5, SRP54, RPS21, RPS26, DDX19B, SEC61A1, TKT, RPL21, RPL27, IMP4, GAPDH, GBP2, WDR82, GTPBP4, HSPD1, NOP58, BRF1, DDX1, HAS1, MAK16, ZNF335, ADA2

Column: 41598_2018_30713_MOESM9_ESM.xlsx-Down_T4a_vs_T4b-Gene_Symbol
Caption: 37 °C vs. 4 h, RT, log2FC > 2, P ≤ 0.05, Supplementary Data **S8**  Supplementary Dataset 8
Genes (36): STK3, DDX41, DDX1, RPL32, RPS11, HSPD1, PARK7, RPL27, RPS3A, RPL36, PLVAP, RPS24, DPYSL3, DKC1, SYN2, SEC63, SCD, DPYSL2, CCT4, RPL38, RPS21, DPH3, RACK1, CTU2, CRMP1, DPYSL4, NOP58, TMEM171, RPS15, GAPDH, RER1, COASY, RPL41, RPL21, H2BC21, DDX51
